Source: Rummagene, which extracts columns of genes from supplementary tables. Genes are given as human symbols even where the study used another organism, and not in the table's order.

Genes (7): C2, C6, C4A, C9, C3, C5, C7
Column: 40171_2021_Article_267.nxml--Code
Caption: sixteen critical challenges are identified for the education sector. Challenges for education sector during COVID-**1**  Challenges for education sector amid COVID-19 before implementation of E-learningC1C2C3C4C5C6C7C8C9

Paper: PMC8033559
